Paper: PMC4895786
Gene lists read by software from the paper's tables and supplementary files (Rummagene). Names were converted to human gene symbols, whatever the organism studied; row order is not kept.

Column: 12886_2015_Article_135.nxml--Name
Caption: and maladaptive responses to a wide variety of environmental stressors challenging tissue homeostasis. Table **1**  Characterization of TRP channel tissue localizationTRPC1TRPC2TRPC3TRPC4TRPV1TRPV2TRPV3TRPV4TRPM1TRPM2TRPM7TRPM8TRPA1
Genes (12): TRPA1, TRPC1, TRPC3, TRPC4, TRPM1, TRPM2, TRPM7, TRPM8, TRPV1, TRPV2, TRPV3, TRPV4
